Paper: PMC9087715
Source: Rummagene, which extracts columns of genes from supplementary tables. Genes are given as human symbols even where the study used another organism, and not in the table's order.

Column: Data_Sheet_1.DOCX-1-Gene
Caption: diet in the experiment was designed based on the National Research Council (NRC; 2012; **Supplementary Table S1**)  Click here for additional data file
Genes (7): DGAT2 HMGCR PFKFB3 ELOVL2 DGAT1 SELENOI SLC2A2
